Gene lists read by software from the paper's tables and supplementary files (Rummagene). Names were converted to human gene symbols, whatever the organism studied; row order is not kept.

Genes (1073): H4C3, RREB1, H1-4, PPP1CB, BIRC5, LUC7L, SPAG1, XCL2, BTG1, TFDP2, TAOK3, TYROBP, HUWE1, CYLD, ARHGAP15, UQCC2, ARAP2, TMIGD2, PRF1, RUNX2, ZEB2, LAPTM4B, OSBPL3, BANF1, NUCKS1, FAM107B, AKAP13, SPPL2A, CST7, CD74, GOLGA4, TRA2A, GZMK, TOP2A, S100A11, JARID2, QKI, YARS1, PIP4K2A, EEF1A1, NEK7, ITGAE, TNFRSF4, SNRK, C1orf21, CDK17, KLHL6, SOS2, CHMP1B, CD2AP, GNPTAB, PCM1, GSN, SMAP1, ARFGEF1, RAB11FIP1, TPT1, JUNB, HMGN1, ARL15, STK38, KLHL24, TNFSF13B, GCH1, RICTOR, MARK3, HSPH1, SON, FAM177A1, ANP32E, RPS5, ESYT2, STAG1, CAB39, CD6, ELF1, FUT8, RPL4, PYHIN1, PRKCA, H2AZ2, PTPN12, RBMS1, RASA1, NUDT1, HSPA4, STIM2, RASA3, FTH1, ITPR2, ARID2, SOS1, CCL3, USP47, SAMD4A, EIF5A, PRRC2C, JAK1, ABHD17A, G3BP2, TOP1, CKS1B, RASA2, CD96, THRAP3, CCNH, CLIC3, NUF2, ARHGAP26, SIK2, ARIH2, NCOR1, C1QA, MT2A, ZDHHC20, EPAS1, CTSA, PTPRC, UQCRH, RAN, LST1, JMY, RIPOR2, TOB1, STMN1, UBE2H, H3-3A, CMTM6, ATRX, PAN3, SMCHD1, ANKRD28, DHFR, HLA-DMA, CD9, RTN4, MIER1, MZT2A, TNIK, SORL1, HLA-DRA, AOAH, AQP3, CEBPD, ADAM19, RPSA, XCL1, CREB1, SAMHD1, SHOC2, HELZ, TP53INP1, TROAP, PCNX1, CEMIP2, EML4, TNRC6B, NDUFB1, RPL13, HEG1, FCGRT, SCAF11, NPAT, PLAAT4, BPTF, ERH, SOX4, PGLS, MEF2A, RHOQ, CD7, RAB1A, RPS3A, SRPK2, ATAD2, NINJ1, DYNC2I2, HIVEP2, PDCD4, LPXN, PEBP1, MAML2, RILPL2, PSME4, PKMYT1, PEX14, RLF, IGFBP7, RPS6KA3, KRT86, PSMB3, LGALS1, ZFP36L2, YPEL5, BNC2, PPM1L, CLINT1, RBM39, GLS, PTK2B, RPA3, IRF2BP2, CCNI, RALGAPA1, CCDC91, DACH1, IGFBP4, GPX4, ITGAL, HLA-DRB5, MPG, SVIL, TPI1, CHCHD10, LPP, RANBP2, MAP3K8, TRERF1, KAT6A, TBL1XR1, MKI67, PIK3R5, DUT, HDAC9, CCND3, MKLN1, SCLT1, SLC38A1, CFL1, AREG, ZNF683, NCOA2, GATAD2A, DDX39A, HIVEP1, CERS6, RCOR1, RELB, MTSS1, UBASH3B, SIDT1, TTN, DPYD, MACF1, MED13L, AKNA, TLE4, APOC1, FOS, BAG3, SMARCA2, EPG5, KANSL1, HNRNPA2B1, LDLRAD4, SLC25A5, SCN1B, IL4I1, AHR, KLF2, WWOX, ROCK1, RAB11A, PHF19, PRKCH, TNFRSF18, CCL4, PAFAH1B1, INTS6, CD52, USP34, PSME2, TUBB4B, ZBTB1, CHD1, RORA, PIK3CB, LDLRAD3, GABPB1, ATP11B, FAM241A, LYST, HLA-DQA1, PRKG1, SIPA1L1, APP, MCM7, MAPRE2, PATJ, KDM2B, IL7R, UBE2C, ELAPOR1, CD3E, LRBA, FOXO3, SUSD6, HLA-DRB1, ITCH, GATAD2B, MGAT5, AUTS2, RBX1, ATP8B4, TNFAIP3, SETD2, JCHAIN, MACROH2A1, KLRF1, IER3, FANCI, BHLHE40, H2AC20, MAP3K7, BACH2, RFX2, ARID1A, RSF1, H2AC14, TUBA1B, RAD21, PKM, MAFF, SNX9, STK17A, GPATCH8, RPLP0, ANXA2, UBE2R2, RNF19A, FOXM1, KDM2A, CD8A, PTPRJ, ANKRD44, BTBD9, CENPU, ARID1B, COX8A, PPP1R16B, MZT2B, UBR5, PDE4B, SPAG9, ELAVL1, TGFBR3, GALNT2, VEZT, DENND4A, H1-5, ITGB2, CXCR4, NR3C1, P2RY8, CTBP2, LSM14A, ANXA5, CENPX, GNG5, SFMBT2, SAE1, TRPC4AP, ZFR, APOL6, RAB3GAP1, RPLP1, RPS4Y1, PAK1, TGFBR2, GLG1, H4C5, FTL, MYO1F, ADAMTS17, NUSAP1, FRY, ALOX5AP, UBE3A, EZH2, CD44, HLA-DPA1, JAML, PUM1, XPO1, ARL6IP1, NKTR, CD83, HSH2D, POMP, MAPK14, PIK3AP1, KLF12, UBE2K, CCSER2, SCX, CDK13, IKZF3, WDFY2, CDC42SE2, TCF19, BRD4, IFITM3, RAB8B, BRI3, ZWINT, CITED2, DOCK2, KLF4, GPX3, MYBL2, FKBP5, AIF1, MAN1A1, PCNX4, NFE2L2, CTSB, PPIA, GBP2, PPP6R3, YBX1, KLRC2, NCAM1, USP10, MYBL1, ZFAND5, FXYD7, IRAK3, RFX3, CXXC5, ZFP36, HMGN3, NAP1L1, PRKX, OSBPL8, MCTP2, CAPG, SYNE2, JAZF1, LITAF, UNC93B1, CENPN, ZHX2, PCNX2, GFOD1, CNOT6L, FHIT, CCNL1, NUFIP2, S100A10, TCF7, FYN, GSTP1, PHACTR2, YTHDF3, INPP4A, CELF2, TMSB10, RERE, CYBA, AFF3, KIF22, ZFP36L1, CYTH1, NFKBID, ADK, CSRNP1, RGCC, CKS2, DTYMK, TNFRSF25, SKA2, FCGR3A, RAB27A, REPS1, TUBB, TCF12, BCR, VAV3, DUSP16, MAP3K2, DNMT1, ARID4B, USP15, PLAC8, CLSPN, AFF1, NEO1, FOSB, H1-10, GNB1, DDX3X, EPS15, SEPTIN2, COTL1, USP9X, TK1, PSMB2, PTTG1, GPX1, ITSN2, MT1X, HERPUD1, TANC2, ACBD6, SEMA4D, PRKRA, NSD3, LCP1, TENT4B, BUB3, STK24, C21orf58, HMGB2, PEAK1, APBB1IP, PHF20, FOXO1, FBXL17, ZFAND6, NUCB2, CDT1, STAT3, UBE2T, RNF38, ITM2C, SCML4, STK17B, LRRFIP2, CTNNB1, SRGN, DNAJC1, CDKN3, EPB41, CENPM, HELLS, CRY1, CTSW, CBLB, CCDC167, MSN, CHKA, RC3H1, RFTN1, CENPK, TACC1, NIPBL, ARHGAP10, KAT2B, TRIP12, NFKBIA, JPT1, ALYREF, RNF213, IL32, PRMT9, AGFG1, ASH1L, ANP32B, KLF6, EXT1, KDM6A, SPPL3, RPS6KA5, REEP3, H1-2, HIP1, TOX, CUX1, TMPO, ACTG1, STAG2, PXN, COX6C, STAT4, ATP2B4, IFI16, AKAP9, EXOC4, PFKFB3, ZNF331, CDC14A, LRRFIP1, PCLAF, IFITM1, FLI1, HMGN2, PLCG2, DLL1, NCOA1, CASK, SLTM, BIRC6, TBC1D5, IGF2R, AHNAK, EIF4G2, BCL2, PIK3R1, CERK, PRKCB, LPAR1, ZNF292, PDGFD, CEP85L, NCOA3, LDHB, KMT2E, USP53, DOCK5, LSM5, EEF1B2, ARB2A, LAT2, TNFSF11, CRTAM, APOE, RASGEF1B, PPP3CC, MAD2L1, FUS, TANK, IFI44, IMMP2L, HOPX, IDH2, FRYL, AKT3, RBPJ, TPST1, VMA21, LIG1, SAMD12, IKZF1, H2AC11, UBE2S, CYRIB, ELF2, ADAM10, IFITM2, PCDH9, NR1D2, MYO1E, GZMH, TBL1X, DENND5A, VPS13B, HIVEP3, STX8, MRTFA, TNS3, EPB41L2, ATP1B3, UVRAG, XRN1, CAMK1D, DEK, PBX4, PPDPF, ANKRD17, SMURF1, CDKN1A, ABCC1, RAC2, EIF4G3, ETS1, TMEM131L, GBF1, FBXO34, NFATC2, CDK1, SKIL, TIAM1, UBAP1, ITM2A, BCL6, YPEL1, MCU, CRIM1, SPC25, SETX, BCLAF1, MSI2, ZBTB20, MRPL51, ELMO1, AGPAT4, RASSF8, ARHGEF3, GSTO1, SMURF2, KDM4C, NSMCE1, ADGRE5, SSBP2, GNLY, ABHD2, CUL3, PDS5A, ITM2B, RBM6, TMEM106C, HIF1A, RAB7A, ZEB1, HLA-DPB1, PSMB7, PLCB1, MPZL3, NNMT, CNOT2, ACYP1, MRPL11, PTPN22, RIPK2, KIR2DL4, PPP1R12A, EPC1, HSPA1B, OGFRL1, ST6GALNAC3, FCER1G, MGP, ELL2, ZMYM2, CRACR2A, CENPW, ACTB, CASP3, HIPK2, AHI1, SIK3, SH3KBP1, RASSF3, PPP3CA, C1QC, NKG7, ID3, SNRPF, DDIT4, B4GALT5, VIM, ACAP2, PABPC1, STT3B, GPCPD1, ATP5MF, GAPDH, IFRD1, SLC19A2, USP3, BRAF, ATF7IP, KCNQ5, ELOVL5, REL, IQGAP1, CD2, CHD2, PPP2R2A, CD226, ZSWIM6, TLE1, HIPK1, GPR183, PLEKHA2, HNRNPC, UTRN, PSMC3, GRAMD1B, MFGE8, GSAP, C12orf75, LTA4H, WDR26, RAP1B, TMEM71, EVA1C, TXK, ASPM, CLDND1, CLASP1, CST3, CENPP, KLRC1, CARHSP1, APBA2, H2AX, SNRPE, GGH, OGA, ZFAND3, PACS1, CAT, NEGR1, SIVA1, INPP5D, ZC3HAV1, BAZ1A, MAPK8, AGTPBP1, SPINK2, YES1, LYAR, NFAT5, ARID5B, CLIC1, PPP2R5C, GNG2, NUTF2, CARD11, FXR1, UST, SPON2, H1-3, PGK1, BLOC1S1, PITPNC1, KIT, SLC44A2, STK4, KDM5A, XYLT1, KLRB1, CYTH3, GAB2, LYN, SREBF2, ADGRG1, PKN2, WNK1, SMG1, SRP9, ZCCHC2, TMEM123, PCNA, MAML3, MBNL1, VPS13C, EFHD2, COG5, TCF25, TIMP1, PIAS1, CCNB2, RNASE1, ST3GAL1, REV3L, CD247, BCAS3, TOX2, GRB2, HLA-DQB1, ATP8A1, ATM, CBX3, FAM13B, C1QB, LCOR, SEC14L1, IL1R1, DGKD, KRT81, UBR2, DIAPH1, NCOA7, KIF13B, RANBP1, CARD16, FAF1, PARP8, FBXW7, ENO1, SLFN12L, CEP83, RBBP7, ARHGEF7, RPL8, NFATC3, AKR7A2, DOCK10, SPRY1, TIPARP, RNF115, TACC3, TRAPPC10, CD160, CD63, PICALM, MAD2L2, CRIP1, DYRK1A, ETV6, HSPA6, MARCHF6, NFKB1, TTC7A, RRM2, ECI2, H2AZ1, PDE7A, GZMM, IL18R1, FNDC3B, CCND2, FOXN3, PRKCE, MED13, RAP1GAP2, PRDM2, CSNK1G3, ADSS2, RHOB, PPP2R5A, PSAP, CD69, STAM, PLCL2, IQGAP2, RAPGEF1, ZNF644, KIFC1, PDZD2, CALM3, STK10, CSNK2B, SYNE1, ANAPC11, LTB, NCAPG2, CALM2, BATF, PLPP1, CHST11, CEP78, NPC2, PPP2R2B, PDE4D, GMDS, FAM111A, CA5B, NRIP1, PTPRA, COXFA4L2, IFFO2, FNBP1, ABHD3, PRKACB, ITK, JMJD1C, MT1E, CDKN2A, TYMS, PFN1, RABGAP1L, GNAQ, LUZP1, ITGA1, CREBBP, ABTB3, GRK5, ZBTB16, VTI1A, SYTL3, CMC1, GZMB, TFDP1, SEPTIN11, TP53I13, HADH, HMGB1, CELF1, CCNA2, SMC4, CRYAB, GRAMD2B, DNM2, NSD2, PRKAR2A, DNAJC9, SMC5, OGT, ARIH1, GPRIN3, HERC1, FXYD5, SMC2, TPX2, CDKAL1, MECP2, AGPAT5, S100A4, TMEM181, SNRPB, NCALD, HP1BP3, ERBIN, DTHD1, LDLR, ASF1B, FBXO11, DIP2A, FLNB, CENPF, SPIDR, KLHL5, NR4A1, CD3D, RUNX1, LUC7L3, PSMB9, PTMA, ATP2B1, KMT2C, MASTL, GZMA, PIK3C2A, RAD51B, ID2, MAP3K5, LSM4, ACSL1, COX5A, RNF130, HNRNPA1, GNA13, RAC1, CRYBG1, CMIP, S100A6, NUP153, COX6B1, SKAP1, SND1, ABI1, CYB5A, LTC4S, RAPGEF2, WAC, FGFBP2, DENND4C, GPBP1, SSH2, FNDC3A, UBAC2, ZNF609, MBNL2, OXNAD1, SYNJ2, ZBTB35, DOCK11, DUSP1, IGF1R, SNRPD1, ADD3, MAZ, CAMTA1, LYZ, SMYD3, STIM1, ANKRD11, PUM2, SMAP2, AP2S1, DBI, CDC20, RGS1, SRGAP3, CDCA5, BAZ2B, CD3G, AURKB, STK39, MDFIC
Column: jitc-13-1-s004.xlsx-NK-gene_id

Genes (1075): ANXA2, KIFC1, RAB7A, SMARCA2, LRRFIP2, GRAMD1B, RREB1, ANKRD11, KMT2C, PRF1, ZDHHC20, KLRF1, BCL2, PDE7A, FAM177A1, SNRPB, EPG5, C1QC, AFF1, HUWE1, PFN1, CMC1, LSM4, VAV3, HIVEP3, IL1R1, INPP4A, CALM3, RSF1, KLHL5, PRKCH, PTPRC, IL7R, TOB1, CYBA, TBL1XR1, NFKBID, CHMP1B, PPP1CB, RPS6KA5, NCOA7, CRYAB, NKG7, DGKD, RLF, PRRC2B, ZBTB20, BNC2, RFX2, SCLT1, COX6C, ITGA1, PIK3R5, SEMA4D, CCNH, CTBP2, HMGN3, RGCC, OXNAD1, STIM1, SIVA1, AKAP13, CRYBG1, PPP2R2A, TROAP, NSD3, ITCH, HIVEP2, PPP1R12A, ATP2B1, GALNT2, CBLB, CCNB2, H3-3A, PLEKHA2, CXXC5, PDS5A, USP3, KAT2B, ZFR, PIP4K2A, CENPM, DIP2A, CMTM6, RHOB, MAML3, CD9, TIMP1, TLE4, CTSB, NNMT, SLC25A5, HP1BP3, IFRD1, H2AC11, CAMTA1, TLE1, PSMB7, PRKRA, GLG1, JMY, TRPC4AP, ARHGEF7, HLA-DPA1, GPCPD1, NFKBIA, CRACR2A, SIK3, GZMB, BCL6, RAP1B, PHACTR2, GNA13, IQGAP1, BAG3, SKIL, LSM5, PKMYT1, WDR26, S100A6, GNLY, APP, PHF19, PKN2, SCML4, GNB1, CYB5A, USP53, SLFN12L, TOX2, SMURF2, FUT8, MCTP2, PSMC3, SON, CDKN2A, ALYREF, PKM, HLA-DRA, GPATCH8, MKLN1, ANKRD17, CHKA, INPP5D, ARL6IP1, SSBP2, HSH2D, SAMD4A, RBX1, IFI44, SYNE1, FHIT, ARID4B, NCOA1, CENPW, LITAF, FGFBP2, RFX3, CYTH1, TOP1, FNDC3A, GNAQ, EIF4G3, PPP2R2B, CCNI, NEK7, ITM2C, AURKB, GPX1, KDM6A, WAC, GABPB1, HIPK1, NPAT, MAD2L2, TPT1, KDM2B, PXN, NIPBL, CDKN1A, C1QA, SNRPF, SPRY1, IL18R1, UBE2S, IER3, OGT, CRIP1, GATAD2B, SCN1B, KLRC2, GSN, HLA-DRB5, NCAPG2, IKZF3, IKZF1, TMSB10, PEX14, ADAM10, ZBTB35, IGF1R, LPXN, CTNNB1, TAOK3, NAP1L1, MT2A, PAFAH1B1, TOP2A, HELZ, JAML, PCNX2, EZH2, CALM2, UQCC2, NEO1, CNOT6L, AGTPBP1, DIAPH1, MAD2L1, ATRX, ELAPOR1, LYN, TP53I13, SYNJ2, STK24, HMGN1, CSNK1G3, ZNF644, CUX1, CDKAL1, IGFBP7, CDK13, CEP85L, RIPK2, MT1E, TANK, CD7, DNM2, FOXM1, CDCA5, PCNX1, RALGAPA1, PACS1, RCOR1, PCLAF, TUBB, INTS6, APOC1, RBM6, SUSD6, RAPGEF2, DYRK1A, LIG1, RPSA, FAM107B, IL4I1, ZCCHC2, FRYL, ITSN2, MTSS1, POMP, LDHB, AUTS2, TYMS, TACC3, H1-4, ITGAL, SMG1, AKR7A2, STIM2, CST7, DYNC2I2, CHST11, MGAT5, SH3KBP1, CA5B, CYRIB, MCU, SPPL2A, LCP1, NCOA2, CXCR4, SMC2, BTBD9, LAT2, G3BP2, RAB3GAP1, S100A11, TP53INP1, RBBP7, PEBP1, SVIL, KLF12, CENPU, SYTL3, CSNK2B, CLASP1, HMGB1, EXT1, PPM1L, IGF2R, MAZ, AGPAT5, RERE, GPRIN3, ARAP2, MED13L, ELF2, HLA-DRB1, LUC7L, CD83, STAG2, MZT2A, SMAP2, UTRN, SIPA1L1, SEC14L1, DENND4C, ELF1, SCAF11, DACH1, EPS15, BUB3, ERH, ZWINT, PTK2B, RAB11A, ALOX5AP, EVA1C, GLS, PLCG2, AHI1, CLIC3, FBXW7, EFHD2, HLA-DPB1, HSPA6, PDE4D, MECP2, VTI1A, BACH2, ABTB3, ELL2, H4C5, RAC2, ANP32B, NEGR1, DUT, DDX3X, MAFF, PPIA, JCHAIN, HSPA1B, RPA3, ZFP36L2, IMMP2L, CAB39, H2AZ1, FAM241A, TMEM131L, SRP9, ARID1A, KIF22, NCOA3, NUF2, CENPX, OGA, ACTB, GSAP, PIAS1, HEG1, SRGN, CREBBP, CLDND1, LDLR, BCLAF1, TNFRSF25, UBR2, FNDC3B, ZSWIM6, PCM1, TIPARP, JUNB, CD8A, TANC2, PRMT9, S100A10, RPS3A, PEAK1, COG5, MT-ND3, UQCRH, HNRNPA1, FBXO11, AHR, VEZT, RANBP2, ITGAE, CASP3, ZFAND3, HSPA4, ZBTB16, ABI1, NFE2L2, SPIDR, GPR183, RASGEF1B, CRTAM, EEF1A1, TNFRSF18, C21orf58, IFFO2, UBR5, RICTOR, PGLS, TNFSF13B, ADSS2, AP2S1, MYBL1, EPB41, WNK1, ELMO1, CD2, NR4A1, APOE, ZNF609, SMURF1, SNRPE, NCOR2, SMYD3, STK39, ATP5MF, TNFSF11, WWOX, PLPP1, NUDT1, YARS1, HNRNPA2B1, XCL2, SOS1, JPT1, DEK, COX5A, MEF2A, HNRNPC, CD63, CARD11, RPS4Y1, GBF1, RGS1, SRPK2, TFDP1, BPTF, MBNL2, AKNA, FANCI, RUNX2, CHCHD10, NRIP1, ADAMTS17, STAT4, DENND4A, ASH1L, C1QB, LRRFIP1, EIF4G2, ATF7IP, PSMB3, SIDT1, DPYD, RAP1GAP2, FAM111A, ATP8A1, DTYMK, FAM13B, TFDP2, BAZ1A, VPS13B, VIM, YPEL1, LGALS1, KLHL6, GAB2, HIPK2, BRD4, BCAS3, PLAAT4, CNOT2, SAMHD1, MACF1, NSMCE1, MRTFA, LDLRAD4, PTPRJ, CDKN3, SOS2, JMJD1C, GNG2, CTSW, NFKB1, ELOVL5, ARHGAP15, FBXL17, DDIT4, CLSPN, FKBP5, ENO1, FOXN3, CDC14A, XYLT1, CDC42SE2, USP34, MSI2, PRKACB, MT1X, NFATC3, SYNE2, S100A4, FTL, COXFA4L2, ERBIN, ADGRE5, TBC1D5, TCF25, KCNQ5, CD96, MARK3, P2RY8, FYN, MSN, LCOR, REL, BAZ2B, GRK5, ACTG1, RNF213, MAP3K8, ITM2B, VMA21, RTN4, DDX39A, MIER1, PICALM, CCSER2, RABGAP1L, FOXO3, HSPH1, RAB1A, YTHDF3, KDM2A, STK4, CDT1, NINJ1, BLOC1S1, SFMBT2, NUFIP2, MAPK8, ZBTB1, CEMIP2, NPC2, ADAM19, DOCK11, RFTN1, ANXA5, APOL6, STK17B, GSTP1, KDM5A, H1-2, THRAP3, COTL1, MPG, FUS, TYROBP, RNASE1, IFITM2, UBE2T, CLINT1, MYO1F, LAPTM4B, CD160, CCNL1, RC3H1, CEP78, NUCB2, BRAF, USP47, STAG1, CD3D, CASK, DNMT1, PITPNC1, RIPOR2, PRKCA, ATP2B4, KMT2E, CHD1, AIF1, ARIH1, PIK3AP1, NFAT5, KIT, SOX4, RASA3, CCL4, PSMB2, PIK3C2A, RBM39, USP15, RAC1, PAN3, CITED2, ANAPC11, C12orf75, UST, LTC4S, CARD16, SKAP1, RAB27A, RAD21, PRKCE, MAN1A1, ZFP36, GPBP1, TRIP12, VPS13C, PSMB9, DNAJC9, GOLGA4, TIAM1, STMN1, PPP3CC, ANKRD28, HIF1A, RNF19A, RUNX1, IRF2BP2, ZNF683, ZC3HAV1, IRAK3, AHNAK, CD74, ACBD6, KANSL1, CYLD, ROCK1, MGP, RAN, NDUFB1, YPEL5, FAF1, NUP153, HIP1, FCER1G, ID3, PARP8, MRPL11, LTA4H, MRPL51, PYHIN1, DNAJC1, TPX2, CST3, CAMK1D, ADGRG1, HLA-DMA, MAP3K2, EEF1B2, ATP8B4, RANBP1, MED13, IQGAP2, FXR1, ABHD17A, RNF115, AKAP9, GZMH, ZEB1, CFL1, AKT3, H4C3, IFI16, HELLS, ETV6, KIF13B, RPL13, SLC19A2, SLTM, LUC7L3, USP9X, QKI, PDZD2, STK38, H2AX, IL32, AGFG1, NUTF2, NFATC2, SNX9, CD3G, CAT, AQP3, CTSA, DOCK5, ECI2, TRAPPC10, OGFRL1, GAPDH, PDE4B, PABPC1, RASA2, RAD51B, SLC44A2, SCX, PRKX, SORL1, LSM14A, TCF7, CKS1B, LTB, SETD2, GPX3, SPINK2, CCNA2, MPZL3, C1orf21, SND1, RNF38, PTPN12, FTH1, PTPN22, GBP2, GMDS, PSAP, BIRC6, PFKFB3, SMC4, TRA2A, RPLP0, LYST, SMC5, NR1D2, CD226, CD2AP, LUZP1, H2AC20, PRKG1, FRY, UBE2R2, STK17A, TMEM106C, ZFAND5, MASTL, HADH, EPAS1, TUBB4B, APBB1IP, ZEB2, ESYT2, FOXO1, FCGR3A, UBE2C, SPPL3, H1-3, LDLRAD3, RRM2, SPAG9, AGPAT4, LYAR, PSME4, TMEM71, MFGE8, PPP1R16B, CENPP, CEBPD, KDM4C, JAZF1, GZMK, TMPO, EPB41L2, LPAR1, YBX1, CELF1, ZNF292, SLC38A1, MAP3K7, MYBL2, BANF1, TCF19, CEP83, DOCK10, CUL3, SPC25, ATAD2, CREB1, STAM, TNRC6B, BTG1, KLF4, REV3L, KLHL24, ADK, CENPK, CD52, COX6B1, TGFBR2, FLI1, BHLHE40, KLF2, USP10, STX8, ARB2A, ARID5B, TK1, MKI67, CERK, DUSP1, ITPR2, HLA-DQA1, CDK17, PHF20, MDFIC, NR3C1, PCNA, CD44, MAML2, SMAP1, ITGB2, TMEM123, RASA1, ANP32E, H2AZ2, SPAG1, ARID2, RPS5, TCF12, EPC1, ZHX2, AREG, SETX, CCND2, ARHGAP10, REPS1, RPS6KA3, RASSF3, PUM2, KRT81, DHFR, ACAP2, DTHD1, IFITM1, PTMA, ETS1, PTTG1, DBI, GZMM, FOSB, PATJ, CCND3, HERC1, RPL4, TENT4B, ARHGEF3, TRERF1, TMIGD2, HMGB2, TXK, H1-10, ID2, EXOC4, XPO1, UBE3A, TMEM181, H3C2, NCAM1, MZT2B, NKTR, PPP3CA, SPON2, ABCC1, HERPUD1, RNF130, RASSF8, TUBA1B, FLNB, FNBP1, RAPGEF1, ATP1B3, BIRC5, JAK1, TPST1, SNRK, TNFRSF4, ACSL1, KLRC1, CD6, CYTH3, ELAVL1, IFITM3, FBXO34, UVRAG, TPI1, RBMS1, ZMYM2, STT3B, PAK1, TTC7A, TACC1, SAMD12, PPP2R5C, PCDH9, NCOR1, ADD3, CRY1, DLL1, SIK2, COX8A, ITK, RORA, SHOC2, HOPX, MT-CO3, SRGAP3, CRIM1, PRDM2, PDGFD, ITM2A, SKA2, ZNF331, GNG5, CCDC167, GNPTAB, PPP6R3, PRKCB, YES1, CDC20, DENND5A, PTPRA, BCR, JARID2, EML4, LYZ, GFOD1, ACYP1, CD247, NCALD, REEP3, HMGN2, UBE2K, ZFAND6, PSME2, SNRPD1, ARFGEF1, RPLP1, ARIH2, H1-5, XRN1, PPDPF, BRI3, MYO1E, PDCD4, SSH2, CARHSP1, ZFP36L1, KLRB1, RELB, SMCHD1, KRT86, MBNL1, ANKRD44, CBX3, WDFY2, GRB2, RILPL2, SAE1, CELF2, AFF3, ATM, PLCB1, MACROH2A1, TNFAIP3, KIR2DL4, CCL3, CERS6, SREBF2, B4GALT5, ARHGAP26, OSBPL8, RAB11FIP1, PBX4, PRKAR2A, MAPRE2, OSBPL3, CD3E, CKS2, BATF, FXYD7, NUCKS1, GATAD2A, UBAP1, TNS3, TOX, NUSAP1, PCNX4, PGK1, LPP, ST6GALNAC3, FCGRT, ARL15, HDAC9, GZMA, KAT6A, UBASH3B, STAT3, CSRNP1, ATP11B, KLF6, AOAH, RAB8B, ASF1B, ABHD2, GPX4, MAPK14, NSD2, HLA-DQB1, CAPG, DUSP16, ST3GAL1, APBA2, LRBA, PRRC2C, RHOQ, TBL1X, IGFBP4, MAP3K5, TTN, CCDC91, UBE2H, ASPM, STK10, CHD2, MCM7, TNIK, HIVEP1, GCH1, IDH2, GGH, GSTO1, PPP2R5A, XCL1, DOCK2, CD69, RBPJ, EIF5A, PLCL2, FOS, CMIP, RPL8, PIK3CB, ARID1B, CDK1, TGFBR3, UNC93B1, CENPF, PIK3R1, CLIC1, UBAC2, H2AC14, FXYD5, PLAC8, GRAMD2B, CENPN, LST1, ABHD3, PUM1
Column: jitc-13-1-s004.xlsx-NK-symbol

Genes (556): EEF1D, RPL12, ZFP36, TNFRSF17, SEC61B, CCND3, MYL12A, RPS15, BTG1, USP34, NFKB1, PFDN5, PRKCE, RHOH, MAP4K4, INPP5D, NACA, C1QC, LYN, CD7, RPL18A, GRK5, MBNL1, LAPTM5, FAM177A1, IQGAP1, TMEM59, COX7C, MAPK1, BATF, IKZF1, H3-3B, OXNAD1, DENND4A, CARD11, PTPRC, STK4, ST6GAL1, EEF1A1, LAMTOR4, RIPOR2, NFAT5, CMIP, SMCHD1, TAGLN2, HLA-DQA2, TNFAIP3, CCNH, LRRFIP1, RPL24, EIF3F, PHF20, RPL41, SRPK2, S100A10, RACK1, PPP2R5C, MKNK2, CCR7, FCRL5, SNRPD2, MS4A1, ZFAND6, RPL13A, BRAF, RPL8, PTPN22, TXNIP, RPL23, ANAPC16, ARID5B, BANK1, RGS1, CALM1, ERN1, ARHGAP26, LAMTOR5, RPL10, RPL7, RPL7A, RPS15A, ELF1, SP140, SARAF, SKAP1, ELOVL5, GPSM3, NR4A2, SYNGR2, BASP1, MANF, CAMK1D, RPS5, CD55, SH3BGRL3, NKG7, FKBP2, GPBP1, CD74, PAIP2, PARP8, CYRIA, OSBPL10, CNOT6L, EPB41, PRKCH, RPL35, HERPUD1, TSC22D3, AFF4, UBE2H, CEMIP2, ZC3HAV1, CCNI, LDHB, RORA, C12orf57, RPS23, PDE4D, ANKRD28, CD79B, BTF3, TUBA1A, RPL9, FCMR, CD99, IL32, IGLL5, BICDL1, HSP90B1, SDF2L1, ATP5F1E, ANKRD44, TMSB4X, RPS10, TOMM20, HSPA6, FAU, COX4I1, YPEL5, EEF1B2, RUBCNL, NFKBIA, STAT4, CRIP1, CDC42SE2, HLA-B, RERE, SNX25, SNX3, SYNE2, ARHGAP15, TMEM131L, MAP3K8, TRAF3, EZR, ADK, RPL13, LMNA, FLNA, RPL36A, HNRNPA0, RPS14, CLIC1, TYROBP, TAF1D, SELENOH, HLA-DQB1, GNAS, RPS12, RPS28, GRB2, ACTG1, TNRC6B, HLA-DRB5, RPL18, HSPA8, TCF4, PAXX, HLA-DQA1, CDC14A, S100A6, REV3L, PRKCB, TOMM7, ARL6IP5, KLRB1, RPS19, CITED2, JAZF1, BCL2A1, MEF2C, APOE, EEF2, C11orf58, ARIH1, FKBP5, ANP32B, ATP5MC2, IFT57, UBE2S, ENSA, LCP1, RPL10A, SP100, NUDC, ZFAND5, LDLRAD4, RPL38, RPLP2, CD83, PRDX4, ARHGDIB, SREBF2, GZMA, CD48, PDE7A, RBM39, SMIM14, CD63, TANK, RNF19A, PIK3IP1, CD3G, MT2A, RPL27, RPS8, P4HA1, PPP3CC, RHOA, CKLF, SPIB, CD53, EML4, YWHAB, RPSA, RPS27, SMAP2, SLC25A6, AFF1, FNBP1, YWHAE, TTC39C, CELF2, CD69, JUND, EIF4A3, RPL30, RPL36, UQCRH, SDC1, RNF149, ID3, HIPK2, RPS24, ATP1B3, OAZ1, ZFP36L2, MYDGF, ARPC3, ATXN1, SIPA1L1, OSBPL8, FOSB, RPS29, ARID4B, PABPC1, TPM4, MERTK, KRTCAP2, RGS10, RPS4X, UGP2, TNFAIP8, CD96, SNX8, DDX21, RPS13, NDFIP1, SRGN, RPL4, SPCS1, RPL27A, ITSN2, UBA52, COX17, GMFG, CBLB, MYADM, GNG7, HCLS1, SEC11C, TMSB10, CHPT1, HSP90AB1, EIF1, SIPA1L3, EVL, PRKCQ, ATP6V0D1, POU2F2, IL7R, AKAP13, PLCG2, RABGAP1L, RPL17, PCBP2, FKBP11, HNRNPA1, CST7, DOK2, MCL1, RPS20, ATP2B1, AHSA1, SPCS3, RPL15, PBX4, RAB11FIP1, HSPE1, ARPC2, TMEM123, NOP53, RPL11, PPIB, DERL3, RPL6, CD3E, PELI1, NIBAN1, H3-3A, CYRIB, PFKFB3, GNG2, STK17B, HECA, RPS3, DOCK8, S100A11, RPL22, IDI1, TRAK1, ARF6, ARHGAP24, SSH2, PNRC1, TAMALIN, REL, SIK3, HNRNPA2B1, EIF2AK3, LSM7, CAMK4, RGCC, CXCR4, COMMD6, ETS1, CD3D, SRP14, CREB3L2, MYL12B, RAP1B, PFN1, ZHX2, SPCS2, SNX2, POLR1H, SWAP70, HM13, ACTB, PPIA, MEI1, SLC2A3, LEPROTL1, MGAT5, NUCB2, HLA-DRA, ANKRD11, PRDM2, NPM1, ZSWIM6, CD79A, NPC2, RPL31, UVRAG, RPL29, RPS16, JUNB, SSR3, S100A4, RUNX3, RPS25, RPS17, DRAM2, CD37, RPS27A, MYH9, RPS11, RPS7, RPL35A, TBC1D5, RPS26, RPLP1, CD40, DNAJA1, CYTIP, HSP90AA1, DDX5, SNX9, ABCC1, CFL1, MAPK8IP3, TRIO, PPP1R16B, CREM, ADAM28, HLA-DMA, TOB1, SPAG4, FYN, LTB, PLEKHG1, KLF2, ITM2A, TIMP1, HLA-DRB1, FXYD5, HLA-DPA1, EBF1, YBX1, RALGPS2, RPL37A, YWHAZ, BACH2, ITK, RCSD1, GPR183, RPS3A, TMEM258, ARHGEF3, RPL39, XBP1, AFF3, IRF8, RAB8B, MICAL3, RPL21, IQGAP2, ID2, MTSS1, RASGRP2, JSRP1, EIF3L, UBAP1, PMAIP1, VPREB3, SNX29, GZMK, RPL14, NCOA3, MRPL18, HLA-DMB, RPL3, HLA-F, SELENOS, FOXO1, HLA-E, NR4A1, SYTL3, NOL7, PTMA, HMGB2, KLF6, RBMS1, RPL37, ODC1, SON, H1-10, NAP1L1, ARID1B, LIMD2, JMJD1C, RPS9, CD24, RPL32, RILPL2, CCL5, CACYBP, AAK1, TNFRSF13C, RPL26, PIK3R1, SSR4, CCL4, BCL2, RABAC1, HCST, CHMP1B, CRYBG1, ABRACL, CMC1, MZB1, CARD16, CLEC2B, RPL28, RPL19, TMA7, MGAT4A, HNRNPDL, CMTM6, HLA-A, KMT2E, PPP1R15A, COX7B, FYB1, RPS21, BLK, CD2, RPS6, IFITM1, RPL5, RPL23A, ANXA1, CD52, MT1X, CORO1A, NFKBID, TAPBP, CYCS, RASGEF1B, SRSF7, ADGRE5, JCHAIN, CD82, EIF3K, ODF2L, ITM2C, ATF7IP, CTSC, PLAAT4, PITPNC1, LY86, LY9, RPS18, RPS2, STK17A, FNDC3B, HSPA4, IFITM2, ZCCHC7, PER1, HLA-DPB1, CD247, HINT1, RPL34, ZNF331
Column: jitc-13-1-s004.xlsx-B-gene_id

Genes (564): ZFP36, CD63, ARID5B, AFF3, APOE, OXNAD1, YBX1, IGLL5, ANXA1, FNDC3B, RPS20, CHMP1B, RPS24, ATP1B3, RPS28, IKZF1, PDE4D, RPS27A, PIK3IP1, PTMA, ANKRD28, PFKFB3, ANP32B, TTC39C, CD3D, UVRAG, RPS18, RPL35A, REL, NFKB1, AKAP13, RPL26, P4HA1, MYADM, SYNE2, CST7, ARF6, COX4I1, REV3L, ITK, BLK, GNG2, ATP6V0D1, PLAAT4, MT-ND1, USP34, SYTL3, HLA-DQA2, OSBPL10, RPS15A, EEF1D, DENND4A, OAZ1, RPS7, INPP5D, CKLF, LAMTOR4, HNRNPA2B1, RPL34, YWHAE, SPCS3, MTSS1, NUDC, RPS2, MT2A, SRP14, CD53, BICDL1, TNFRSF13C, NIBAN1, ARID4B, S100A6, SLC2A3, JAZF1, RPL32, PDE7A, ANAPC16, RPL12, LDLRAD4, HERPUD1, LEPROTL1, HIPK2, TNFAIP3, EBF1, RPS12, HCST, KLRB1, RPS16, GMFG, TAF1D, ARPC3, CXCR4, CD83, MYDGF, CMIP, CREB3L2, RGS1, COMMD6, MCL1, FAU, HECA, ARHGAP15, ATF7IP, SIPA1L3, RPL27A, RPL36A, TMEM123, CEMIP2, ARHGAP24, MZB1, PCBP2, ARHGAP26, MYH9, BASP1, NACA, SNX25, IL32, LTB, EZR, RPSA, MYL12B, MT-ND4, SRPK2, RPS14, HLA-DPB1, HLA-A, RPS3, MAPK1, CCR7, AFF4, IFITM1, RNF149, CYTIP, RPL10, EIF3F, FKBP2, HLA-DMA, RPL15, C12orf57, NKG7, RILPL2, ZSWIM6, PMAIP1, HSPA8, HNRNPA1, HLA-DQB1, PRKCQ, NFKBID, ST6GAL1, CD82, SMAP2, SSR4, GPBP1, MT-CO1, CACYBP, DRAM2, CYCS, ADGRE5, SNX9, RPL35, ZNF331, TIMP1, TMEM59, DERL3, RPL38, RPS25, PPP3CC, ARPC2, RPS23, SPCS2, SP100, RPL30, TPM4, STK17B, IDI1, TNRC6B, CD69, MBNL1, SARAF, CD24, LYN, ANKRD44, RUBCNL, GPR183, RPL22, ZFAND6, TCF4, JSRP1, RPL13A, SPCS1, RPL17, CHPT1, CITED2, MKNK2, RASGRP2, IQGAP1, IL7R, NCOR2, PARP8, FKBP11, CD3E, HLA-DRA, ETS1, NOP53, JUND, PRDM2, ZFAND5, HCLS1, UGP2, HLA-DRB5, RPL21, CD7, ODF2L, CMTM6, RPS15, PFDN5, HLA-E, MAPK8IP3, H1-10, JUNB, LY86, SPAG4, EIF2AK3, RPL41, CCL4, GZMA, RORA, CELF2, RPS11, RPL4, PNRC1, TOB1, MEF2C, GNAS, RPL5, NR4A2, ID3, HLA-F, PPIB, HNRNPDL, RPS13, SNX8, HLA-DRB1, ZFP36L2, CTSC, TNFAIP8, UBE2H, SPIB, RPL8, RPL14, SREBF2, CDC14A, CYRIA, PAIP2, SKAP1, EPB41, RAB11FIP1, BATF, STK17A, DOK2, KLF6, UBAP1, RPL18A, ACTG1, ITM2C, MGAT4A, TSC22D3, EEF1B2, TMEM258, HSP90AA1, EEF2, HSPA6, ANKRD11, UQCRH, ABCC1, TBC1D5, EIF1, PPP2R5C, ODC1, DDX21, SEC11C, TMA7, CREM, SON, LAMTOR5, TOMM7, MYL12A, PIK3R1, SIK3, RUNX3, LMNA, HMGB2, ATP5MC2, RPL37, TNFRSF17, RPL36, CD3G, MT-CO2, ZC3HAV1, LDHB, PLEKHG1, EEF1A1, RPS6, CD247, CCNI, CORO1A, CD52, PTPRC, TANK, TRAK1, NFKBIA, RBM39, PPP1R16B, LAPTM5, HLA-B, UBE2S, PAXX, DOCK8, ID2, MRPL18, H3-3B, CFL1, MAP3K8, IFT57, CD79B, ABRACL, EVL, RGCC, GRB2, CBLB, SNRPD2, RPS21, EIF3L, RPS3A, IFITM2, LCP1, TMSB4X, PER1, S100A4, CRIP1, MANF, ARL6IP5, GZMK, HLA-DQA1, CARD16, ATP5F1E, HSP90B1, FLNA, CYRIB, KRTCAP2, RPL23A, MT-ATP6, CCL5, RPL7, VPREB3, HM13, MT-CO3, PFN1, DDX5, JMJD1C, SIPA1L1, RPS5, RPS29, MT-CYB, TAGLN2, RPS27, RPL24, MAP4K4, CD79A, FAM177A1, DNAJA1, RPL3, RPL7A, CD55, RACK1, RPL6, BCL2, FYN, CLIC1, SELENOS, RPS9, POU2F2, SP140, SSR3, FYB1, FKBP5, BRAF, SELENOH, RPL23, RPS10, ARIH1, EIF3K, POLR1H, FXYD5, TMEM131L, RBMS1, PELI1, RPS4X, KLF2, NCOA3, TXNIP, GNG7, MT1X, CDC42SE2, PRKCE, SMIM14, PITPNC1, NPM1, ELOVL5, RPL37A, RPS17, COX7C, HSPA4, XBP1, NR4A1, FCRL5, STK4, OSBPL8, LRRFIP1, CD2, TAMALIN, NAP1L1, RPL13, ARID1B, SDF2L1, RABAC1, RGS10, CD74, ADK, H3-3A, RNF19A, AHSA1, PRKCH, RPL27, RCSD1, BANK1, PPIA, UBA52, FCMR, PLCG2, SSH2, ARHGEF3, ADAM28, RPL19, BTG1, TYROBP, TRIO, ATXN1, STAT4, HINT1, PBX4, CNOT6L, GPSM3, TMSB10, MERTK, SNX2, RPL39, RHOA, CRYBG1, NOL7, LY9, CLEC2B, TOMM20, COX7B, HLA-DMB, ARHGDIB, CD37, RAB8B, YPEL5, MS4A1, HNRNPA0, RALGPS2, CCND3, C11orf58, GRK5, LSM7, ATP2B1, RPLP1, SWAP70, JCHAIN, FOSB, CCNH, PPP1R15A, RAP1B, CD96, NFAT5, RPS8, RPL28, SMCHD1, RASGEF1B, RERE, CD48, RPS19, CD99, RIPOR2, AAK1, SDC1, ENSA, FNBP1, EIF4A3, COX17, MEI1, RPL9, RABGAP1L, TAPBP, CD40, HSPE1, ITM2A, RHOH, HLA-DPA1, RPL18, CAMK4, IQGAP2, TUBA1A, SRGN, PTPN22, S100A11, RPLP2, RPL29, C1QC, BTF3, PRKCB, NUCB2, ZHX2, RPL31, LIMD2, CMC1, SLC25A6, RPL10A, SRSF7, ZCCHC7, CAMK1D, ERN1, SH3BGRL3, MGAT5, AFF1, RPL11, FOXO1, PABPC1, S100A10, NPC2, MICAL3, IRF8, TRAF3, PHF20, EML4, SEC61B, RPS26, SNX29, ITSN2, CALM1, YWHAB, ELF1, NDFIP1, CARD11, PRDX4, SYNGR2, HSP90AB1, BACH2, ACTB, BCL2A1, SNX3, YWHAZ, KMT2E
Column: jitc-13-1-s004.xlsx-B-symbol

Paper: PMC11748785 (part 1 of 6)
